Paper: PMC7435207
Gene lists read by software from the paper's tables and supplementary files (Rummagene). Names were converted to human gene symbols, whatever the organism studied; row order is not kept.

Column: main.nxml--Immune_Cell_Subset_Cytokines_and_Gene_Expression
Genes (8): CD3E, CCR7, TNFRSF4, CD69, CD4, CD38, KLRC1, CXCR3
